Gene lists read by software from the paper's tables and supplementary files (Rummagene). Names were converted to human gene symbols, whatever the organism studied; row order is not kept.

Genes (11): ATP5PF, F10, F11, F12, F2, F3, F5, F7, F8, F9, MAMLD1
Column: CMM-11-1686.nxml-Table_1-Number; CMM-11-1686.nxml-Table_2-Number

Paper: PMC12536810
